Paper: PMC7093215
Source: Rummagene, which extracts columns of genes from supplementary tables. Genes are given as human symbols even where the study used another organism, and not in the table's order.

Column: v1.xml-Table_1-Gene_region
Genes (20): ARNT, ASIP, ATM, CASP8, CCND1, HERC2, IRF4, MTAP, MX2, MYH7B, NCOA6, NID1, OCA2, PARP1, PIGU, PLA2G6, SLC45A2, TERT, TYR, TYRP1
